Paper: PMC11212639
Gene lists read by software from the paper's tables and supplementary files (Rummagene). Names were converted to human gene symbols, whatever the organism studied; row order is not kept.

Column: peerj-12-17596-s001.xlsx-A-Size
Genes (5): BAG6, C6orf47, CLIC1, GPANK1, MSH5
